Source: Rummagene, which extracts columns of genes from supplementary tables. Genes are given as human symbols even where the study used another organism, and not in the table's order.

Genes (19): CD44, CD47, EGFR, EPHA2, EPHB3, ERBB2, ERBB3, ERBB4, FGFR1, HMMR, ICAM1, KDR, MET, MMP9, MSLN, MST1R, NT5E, TIMP1, TIMP2
Column: pone.0111339.pdf-0-Unnamed_0

Paper: PMC4213037
